Gene lists read by software from the paper's tables and supplementary files (Rummagene). Names were converted to human gene symbols, whatever the organism studied; row order is not kept.

Genes (5): GPC4 NUSAP1 TOP2A TPX2 YAP1
Column: or-43-01-0201.nxml--Protein_name
Caption: replicates. A P-value of <0.05 was considered to indicate statistically significant differences (Tables II, **III**)  Target protein expression quantity analysisTPX2NUSAP1TOP2AYAPMKi-67GPC4

Genes (9): AHR CYP1B1 FBXO22 FNBP1 FTH1 FUBP1 RABEP1 SLC7A11 TFDP1
Column: Supplementary_Data10.xlsx-query2map-Unnamed_2
Caption: pathways and related regulatory processes underlying the therapeutic effects of ACBP, OXA and ACBP-OXA (**Tables SIX**)  Supporting Data

Paper: PMC6908941
